Paper: PMC11177368
Gene lists read by software from the paper's tables and supplementary files (Rummagene). Names were converted to human gene symbols, whatever the organism studied; row order is not kept.

Column: 12711_2024_914_MOESM10_ESM.xlsx-Table_S7-Unnamed_12
Genes (21): PACRGL, NPFFR1, MYPN, TET1, LCORL, FAM184B, MACROH2A2, CPEB2, EIF4EBP2, DRD5, CLNK, MED28, RAB28, CC2D2A, NCAPG, BOD1L1, TAPT1, WFS1, DCAF16, QDPR, ADGRA3
